Paper: PMC6446477
Gene lists read by software from the paper's tables and supplementary files (Rummagene). Names were converted to human gene symbols, whatever the organism studied; row order is not kept.

Column: CG-20-61.nxml--Unnamed_5
Caption: **3**  The breakpoints of plasma samples. The breakpoints detected in the plasma samplesLOC650293/USP17L10RRM2BUBXN8NCALDLINC01091/ANKRD50TECRLCSE1LNDST3FLJ36000PACS1SH3BP5LGOLGA8AGeneRP11-449D8.1/ZNF521SMOC2/THBS2LINC01205/PVRL3-AS1LOC101926943ERGARHGAP24SRBD1DNAH14PEX14EGFRCCSER1MUC22PCDH7QRICH1AMOTBREAP2B1YY1PCDH15/MTRNR2L5SF3A3LOC653486CWH43LOC442132/ADCY2PPP4R2/PDZRN3FER1L6ADH5TM7SF3PTEN/RNLSNUP160BCL7BSETBP1TMTC1/IPO8INSIG2/LOC101927709MAP2K5PKP2LINC00476HLA-DRB1ATP8A1RALAUBE2HSUGCTACBD4RAB3CCTNNA2KRT23CENPLSPIN4WDR60/LINC00689WWC2MITFTMEM95CRAMP1LSLC39A9PCDH15LRIF1/DRAM2SLC24A2/MLLT3LOC642236KDM4CCNBD1DERL1LOC257396/FSTZBTB47ALG10BFOSL2/PLB1STK36PIEZO2/SLC35G4
Genes (56): PKP2, TM7SF3, SUGCT, DNAH14, SLC39A9, WWC2, CRAMP1, CWH43, SH3BP5L, EGFR, ACBD4, AP2B1, MUC22, FER1L6, ARHGAP24, ERG, UBXN8, NDST3, PACS1, SF3A3, YY1, CCSER1, CENPL, KRT23, BABAM2, PEX14, PCDH15, DERL1, UBE2H, BCL7B, PCDH7, ZBTB47, HLA-DRB1, CSE1L, TECRL, SRBD1, GOLGA8A, TMEM95, NCALD, NUP160, KDM4C, SETBP1, ALG10B, CNBD1, QRICH1, MITF, ADH5, RRM2B, ATP8A1, RALA, RAB3C, MAP2K5, CTNNA2, SPIN4, AMOT, STK36
